Paper: PMC9530673
Source: Rummagene, which extracts columns of genes from supplementary tables. Genes are given as human symbols even where the study used another organism, and not in the table's order.

Column: main.nxml--Gene
Caption: BFGWAS_QUANT fine-mapped 32 significant SNPs with Bayesian CPP greater than 0.1068 associated with AD (**Table 2**)  Significant SNPs with Bayesian CPP > 0.1068 by BFGWAS_QUANT for studying AD using the IGAP summary-level GWAS dataCR1BIN1HLA-DRB1EPHA1PTK2BCLUNUP160MS4A6EPICALMRNU6-560PSORL1SLC24A4ABCA7PVRL2APOE/TOMM40APOC1CD33
Genes (15): ABCA7, APOC1, BIN1, CD33, CLU, CR1, EPHA1, HLA-DRB1, MS4A6E, NECTIN2, NUP160, PICALM, PTK2B, SLC24A4, SORL1
